Paper: PMC11452211 (part 2 of 9)
Source: Rummagene, which extracts columns of genes from supplementary tables. Genes are given as human symbols even where the study used another organism, and not in the table's order.

Column: 41467_2024_52826_MOESM4_ESM.xlsx-S2-Unnamed_2
Genes (528): KLHL18 KIF14 SCFD2 FASLG R3HDM4 FYCO1 ATP5MGL CSK CEP170B GSK3B JAK1 CSTF1 FAM107B MAP4 HEATR5A RAD52 FAM234A SLC16A1 RBM38 CDH23 CSNK1G3 PDE7A KLHL28 BABAM1 MAPKAPK3 STAG1 NTRK2 SETD2 CNOT2 EXT1 TCP11 IKZF1 BZW2 RSU1 ZFAND3 TMEM131 MGME1 PPP2R5C SLC35B3 YWHAZ RFTN2 ADD1 RAC2 INPP5D BSN TMEM243 NR2E3 VPS51 AHNAK ST6GALNAC5 ELOVL5 DOCK5 PSEN2 TOM1L2 GRB2 RRAS2 RREB1 GARIN3 MYLK3 LSMEM1 ATP5MG CASQ2 MICAL3 DCUN1D3 CDON WBP1L TXLNB MGAT3 NR3C1 GZMA ZNF148 RICTOR SH3GL1 PUS10 ZNF407 NFATC2 OSBPL8 VPS13B SPSB1 XCL1 DNAAF5 NSF CDK2AP1 AP3M1 ZNF292 PDE3B MTHFD2 PPP3CA ANKRD35 LIME1 ENPP1 ELF2 PIK3CD TM7SF2 DENND5A QSOX2 ZBTB7B PPM1H PPM1B ABHD2 SLC30A5 DNAJC7 AIF1 HMG20A CCDC88C MBNL1 ITPRIP ZNRF3 TPST2 SIT1 DUT SPATA13 ARID1B SLC14A1 CAPN11 BRWD1 PTRH1 TNR SLC16A5 DENND2D PATZ1 CIROZ PITPNM2 GATA3 NCK2 LRRC25 FASTK FAM53B PALM KCNN4 B4GALT1 ARHGEF3 CHCHD6 ST8SIA1 TRPM1 SKI ACP5 TSPAN9 WIPI1 VEZF1 GCNT7 RAPGEF6 PLEKHA5 SAE1 NCOR2 TEC GRAMD4 MBTPS1 GGT5 GRAP2 ADNP FRY PLXDC1 FYN STON2 BRD4 ADAM10 PKD1 TCF7L2 FAM3C TACC2 ZNF821 CCR4 DBN1 EPS15L1 C21orf91 UBE3D CALR3 EXOC4 AVPI1 IDH2 TMCC3 IFNGR1 MAP4K4 SIPA1L3 GRAMD2B GIGYF2 DUSP7 ATP6V0A2 ARHGAP1 TIAM1 QRICH1 AHCYL2 ABHD17C APOL1 MBP DOCK2 ATP1B1 NPHP4 AREL1 LGALS14 MCMBP PIK3R1 RGCC NISCH ARID3B PAX6 ETV5 DLGAP1 EPM2AIP1 IGF1 FOXP1 RBMS1 ZBTB46 LRRC41 PTPRF RBM19 LGALS8 MED13 TCF7 TET3 PXN CERS6 PAN3 HIPK1 SGMS1 MAN1A1 WASF2 DYNC2LI1 ANLN MAGI2 CFAP157 CCDC141 VPS26B SHB VAV2 TBC1D14 APOL2 VTI1A UBTD2 MTMR12 SATB1 DOCK1 TRIM44 SLC38A1 ANKRD11 GALNT6 STRADA GK5 CYTH1 MLLT10 VGLL4 KSR1 GLI2 VAMP1 RGS12 FAM78A TBC1D1 DYRK1A KCMF1 CDC14A GARNL3 CDKN2B ZSCAN2 OSTM1 REP15 TRIM36 EPC1 VSIR IL16 ZNF219 U2AF1L4 ZEB1 CDC25B CEP57L1 PTCH2 CCDC12 C12orf42 SUDS3 APOL4 SMURF1 SLAMF6 NHERF1 ACKR3 KLF13 PLA2G6 ANKRD44 SSBP3 SDF4 CLP1 SCAMP4 CD101 KREMEN1 TTC28 TASP1 FAM222A CSTPP1 DCP2 TLE3 TSPAN5 TBC1D10A CNGB1 ADAT3 MYL12B NEDD9 CCR8 PRKCA PCED1B ZNF532 IKZF3 FAM168B USP12 OSBPL9 DTX2 HSDL1 ANO10 PDCD1LG2 NUP214 LGALS13 DCDC2B PUM1 NDUFB4 RUNX2 ARL4C TM9SF2 BCL2 WDR82 PRKCH NUP93 IL2RA EDEM1 CXCR6 FAM193A C6orf89 SPECC1 BTG1 MRPS6 CEPT1 COL6A6 CDYL PTPN6 NT5C2 HDAC4 RGMB TPCN1 SLC5A3 MTG2 SPPL2A KLF2 CCHCR1 TRAF3IP3 KDM2B CTLA4 PREP HERC3 PREX1 ZMYND8 NLK BCAT2 RAPGEF1 PIAS1 ATG13 RBMS2 IGFLR1 SPEG PPP4R1 RFTN1 HIP1 RNF34 TRPM7 CNTLN LCK SLC60A1 CEP164 ITPKB HLA-DMA SPECC1L CEP250 PDLIM5 PCNT SS18 PIP4K2A KCNJ15 MICU1 PHACTR2 PCNX1 SMARCD2 FKBP1C ZFHX3 ALDH7A1 ADGRG1 CDC42SE1 WDR37 BCL11B TEAD4 KLHL25 MYOM3 IMPA1 SH3BP5 CDC20B GPR15 PPP2R2A DVL2 PELI1 SNRPD3 RAB11FIP1 HCFC2 KDM3B RRAGD CNNM2 POU2F2 ETS1 HELZ CD247 DENND1C DEGS1 MST1R CCDC18 EYA2 RAB11FIP4 FOXN3 IFNG ITPK1 ARID1A MYO7A GNAI2 TCF20 FAM110A CCDC69 RPH3AL KDM4B HSD11B1 EPB41L2 PDLIM4 RAPGEF4 TCTN1 PDE4D SDCCAG8 TNNI1 FGF17 CCM2 CBL SF3B2 VPS37C LGALS3BP RIN3 NEB BBS9 CAMK2B FGF1 MMD2 CCNE1 XCL2 IL20RB PRDM1 ZNF408 ABCG1 MBOAT7 CNN3 TTC13 FBXW8 LRCH4 ARID5B BCL2L11 ACOXL AGO2 SLC37A1 SERINC5 ABTB2 SVIL PTK2B NFE2L3 BRPF1 LGALS16 TMEM245 SESN1 PCMT1 UBE2D2 ITGA9 PPP1CB GALNT2 DIAPH3 BRSK1 RBM20 PPP1R12A ATRNL1 CASS4 ARHGAP26 TIGIT PPP1R37 ARHGEF10 PPTC7 SKAP2 CPSF4L CD2 CBFA2T3 APOL3 BST1 SENP1 COPZ1 HGS INPP4B VPS53 RASSF5 SYTL2 UST SOCS7 RELT ZAP70 KIF13A PSMD3 TBC1D22B STAT5A LEF1 ORAI2 MAN2A1 RAB11A UTRN CD164 CHCHD3 TNIK CD82 PAK4 FOXO1 UNC13A DENR ZBTB38 RPA1 KNTC1 SH3BP1 PLCL2 CTCF HP1BP3 ARHGAP20 BACH2 FKBP1A ARID2 LAMA1

Column: 41467_2024_52826_MOESM4_ESM.xlsx-S2-Unnamed_3
Genes (186): NFKB1 PPAN-P2RY11 CHRM3 PARP8 CKS2 OR4X2 PKD1L1 PTPN14 BCL2 PLEKHA2 INO80E GBP6 OCEL1 ANAPC11 NUDT19 CLASP1 S100A2 AUH CITED2 SIK3 GPS2 CPB1 SLC2A9 MNT ADAP1 HRH2 ZNF704 SFXN1 SYTL2 ARHGAP27 EPHB2 IDH3B SLC25A46 HNRNPCL3 DKK3 CRIPTO RNH1 TNFSF15 PARK7 FAM217A GABRR1 HDAC7 PDE7B ATP8B4 RPS9 PTPRK IRF4 DENND1B NDUFS6 RBPJ CAP2 RPL27A TSC22D1 CDK6 INTS3 ITGA2 IMMP2L WDR43 CTSZ MED12L CTDSP1 ZNF800 NOP56 BCL2L15 APRT SLC6A19 SYNE3 KLHL6 KMT5A GBP4 WIPF1 ALCAM DAPP1 TLCD1 RAB43 SCNN1A HNRNPC CAMK1G NLRP1 ALYREF ADARB2 EYA2 OSBPL3 SLC35A1 SLC17A5 IL15 CREB5 DENND4A AADACL2 HNRNPCL1 CRIPTO3 THAP7 PML PRDM5 AGFG2 HIRIP3 GTF2E2 CPA3 SLC9A9 ZNF101 NINJ2 SIGIRR RNF220 VMP1 GTSE1 AP1AR SLC41A2 APLNR LPAR1 P2RY14 ZBTB20 USP6NL SLA FKBP5 HIVEP3 PRRC2A INSL5 OPTC KCNJ15 ST3GAL6 PIK3CG INO80C CERS2 ITGAV S100A3 BBC3 NFKB2 HSP90B1 THRB DOCK8 S100A6 GNPTAB CDT1 ITGB6 ADD3 F13A1 RNF43 NEDD4L SLC29A1 ARHGEF2 MBOAT1 MX1 FOXP1 EHBP1L1 BATF NDST1 CNTRL HNRNPCL4 B4GALT5 PRMT3 LYN TRERF1 ATP6V1G3 LRRN3 ANXA9 FAM50B PLXDC2 ZSCAN2 MEGF10 SEMA4A SSC4D LDLRAD3 NCF1 RPL35 GNPDA1 FNBP4 LTBP1 PTPRR SYT6 ITGB2 SURF1 GSE1 SLC22A15 ZC3H12D SULT2B1 CDKN1A TG LY86 NHSL1 HNRNPCL2 IL12RB2 PPAN AKAP6 FHOD3 CORO1A DUSP16

Column: 41467_2024_52826_MOESM4_ESM.xlsx-S2-Unnamed_4
Genes (374): HOXA10 RYK ZNF212 DUSP1 SNX15 APOL1 ZBTB9 IFI35 KIF2A TMX1 RAET1L CD96 IL22RA2 TRIB3 ATXN7 ADAR ARGLU1 PNP CCDC61 MRPL51 DCC MSH3 ACSL5 CFAP251 PRPF39 CPNE1 NCAPD2 ELOVL6 ULK2 LRP2 CD48 PROSER1 LENG9 IFT80 CD3E NUP205 ZNF354A FZD4 VANGL1 PEG10 ABCG1 ARHGAP26 PIGZ IGSF6 RAP1GAP2 LDAF1 ZNF827 RAD51 CLSTN1 HOXB7 YAP1 ULK1 BAZ2A GM2A ECE2 GPX5 NKX2-1 TRAP1 LEO1 LSM3 HOXC5 NAA15 SAFB BAG6 ANKRD13C CNIH4 CDKN3 NUP98 PPP1R10 TRNT1 MYCN COX6B1 USP22 ARMC9 IRF2BP2 MDC1 MKKS TESPA1 UCP3 HOXC4 SLC17A8 DIP2A CXCR5 CDC37L1 CDH23 CDH17 TAP1 SLX4IP SLC8A2 DIABLO RRAS2 FAM50B GRWD1 CD3D TANC1 SLC25A36 GIMAP7 ARSJ UBTF MMS19 INPP5B UBTD1 CTLA4 P2RX1 KIAA0319L MYOM2 C5orf34 AURKA VAX1 KCND3 NR2E1 ECD RAB3GAP1 KBTBD2 RBM12 CYTH1 SMPD3 CORO1C SLC1A5 RBM12B HDAC4 HOXC6 DOCK2 ANAPC7 PSPC1 HOXD9 PLIN3 TET2 FBRSL1 STN1 TGFBR2 SUPT16H NNT ZNRF2 AZIN1 RMND1 TBX3 LRRC23 LSM2 ATF7IP GATD3 IRAK4 GTF2I PBRM1 MEX3A VPS13D AOPEP RASSF2 AFMID BTLA HS3ST3B1 SNX18 GPR19 PIKFYVE ITPKB CPEB2 UBN2 APPL1 DHFR NCDN TTC28 CSTF1 PUS7L SP4 CCDC112 EP400 UFL1 EEF2 TPP1 DUSP19 LTBP4 ATAD1 DCPH1 CCDC47 HIVEP2 RFT1 GPRC5B C6orf120 ETV4 VAMP1 TMEM196 ETS1 SOX4 ANKRD44 FANCC PCMT1 FOXN3 TMEM219 TNFAIP8 SCAF11 TAGLN2 PARS2 ADHFE1 SEMA3C NES DROSHA PODXL CCBE1 RGS14 MTARC2 RDH11 CNPY1 TUBB2A SMC4 XPC FRMD4A TBX18 ZNF12 FNBP1 SYNRG EIF2S2 MAPK15 MYH10 CITED2 CLOCK FBLN5 CSTB CDKN2C SKIC2 SURF4 CASP9 RPL32 CPE MICAL3 HMGN4 NR4A3 RNF44 MAPRE2 NHLRC3 SMARCD1 PSMB8 TXNDC9 PHF12 PPP2R5C ZNF519 RPL37 CELF5 CCDC57 E2F1 MROH6 DDX42 ANKH IL12RB2 CD44 SKIDA1 GFI1 SETD4 DYRK3 FHIT FAM167B HSPBAP1 METTL15 ERCC1 TOP3B EBF3 ICE1 PRRC2A SPATA4 MKNK1 CD3G WDTC1 VPS13B NTNG2 WDR27 MRPS28 CACNG4 C10orf105 HYI MTO1 CHST1 SLC6A20 TRIM28 ATXN7L1 SHQ1 CARS1 TAOK3 TFAP2C GAS1 RNF220 PTTG1IP GTF2A1 NOP58 CRYZL1 PFAS GAS7 IKZF1 NUP153 SGCE DNAH3 PARVG AKIRIN2 PTBP3 SCML4 FGFR1OP2 RIOK3 GLB1L2 GABBR1 PIGV KIF6 NT5C3A MORF4L1 OXSM PAG1 CELF4 SLC6A18 USP8 PEAK3 ITSN1 RGS1 MOB3C EDEM3 TAFA2 QRICH1 IL12B ITPR2 CCNY BCL6 DNAJB12 ACO1 DICER1 ACSF3 HNRNPF SLA2 NGLY1 ATG7 VCF1 GCLM SYNGAP1 AP1B1 PIK3CD ITK ZYG11B PLCG1 C18orf32 METTL9 USP12 GABRA1 GGTA1 GNL3 BICDL1 RPS24 ANKRD11 GSTO1 TBXAS1 BCL2 MAX WIZ EIF5B NCOA4 CCDC42 ERI3 SPOCK2 COMP ALG3 FYN FASTK C1orf115 PRMT3 KCNQ3 CFAP206 METAP2 ARMH1 MTNAP1 NDUFAF4 GYPC H3-3A MRPS18B CTC1 TNRC6B MAD1L1 FAM149B1 SYCE3 TUT4 TRIM27

Column: 41467_2024_52826_MOESM4_ESM.xlsx-S2-Unnamed_5
Genes (93): FILIP1L KLK3 MSS51 PTPRN2 TRAK1 ADCY3 SHROOM3 VASN OR6B3 AHRR LRP5 GPHB5 AFAP1 SPATA22 MRGBP RERE NFASC ZFR2 CORO7 ZMAT4 ADARB2 HDAC4 C12orf60 BRSK2 PALM FAM221A SCUBE1 ARK2C RASGRP2 ABHD16B PWWP2B KLHDC8A ZNF362 LRP1 DNAAF5 ARHGAP23 FOXK1 PRKAG3 GOLGA3 ECHDC1 C10orf90 NFATC1 LARP6 LRIG1 PRR22 CAVIN1 DAZAP1 TRIM27 PLEKHA6 TBKBP1 KRT26 OAF TNRC18 KCNK3 H1-7 CRX FIBCD1 ZBTB47 ZC3H3 ATP6V1C2 SCN4A DMWD TMEM62 CASQ1 NKAIN3 GABRB3 FBXL16 SYNE3 PDZD2 NUMBL CMSS1 AGBL2 LARP1 UBD EGFL8 B3GAT1 CMIP ZFPM2 MCF2L SLC9A3 DOT1L E2F1 OR52H1 HIP1 ANKS1A STX8 INPP5A SLC5A7 GRIN2D SMCO3 RUNX1 HNF4A ATXN1

Column: 41467_2024_52826_MOESM4_ESM.xlsx-S2-Unnamed_6
Genes (28): BCL2 VAMP1 APOL1 PPP2R5C CSTF1 CDH23 TTC28 ITPKB PIK3CD ETS1 ANKRD44 HDAC4 DOCK2 MICAL3 USP12 FOXN3 RRAS2 ABCG1 QRICH1 CTLA4 VPS13B IKZF1 FASTK PCMT1 FYN ANKRD11 CYTH1 ARHGAP26

Column: 41467_2024_52826_MOESM4_ESM.xlsx-S3-Data_S3_Differentially_expressed_genes_of_human_SMARCB1-negative_PTCL_samples_cf_Suppl_Figure_7A
Genes (992): TMEM176B ENTPD1 TCL1A CXCR6 FN1 UPP1 EXOC3L4 GIMAP7 ARHGDIB PLTP CCNB1 MAP1LC3A ITGB2 IL32 GLRX CST3 S1PR1 FARP1 CD63 HCLS1 GSTP1 PLXNA2 FXYD2 BCL11A VCL APOL1 LGALS3BP UBD TBC1D8 FUCA1 SECTM1 FCGRT RALGPS2 KCNN3 FOS LTBP1 TPST1 CLEC14A MS4A7 APOBEC3A GIMAP5 C1QB UGCG EIF4E3 CFB CP CD84 TGFB1I1 GIMAP1 IFNG BASP1 SDC4 COL14A1 LTBR CPNE7 MCOLN1 IL1RN CORO1C C7 CTSZ FCRL2 FAM237B TNFSF13 CHST15 SAT1 WDFY4 DYSF SOD2 PDLIM7 KIAA1755 VCAN VAMP5 SLAMF7 TNFRSF13C BTG2 UNC93B1 RGS1 SLC31A2 CD80 PKIG CADM1 CCL19 SLC12A7 THY1 IL10 COL6A3 ALOX5 CXCL2 CEBPD PMAIP1 NFIX IGFL2 EPB41L2 CTSB PLXDC2 TPM2 S100A10 TPM1 MT2A IBSP TENT5C DUSP1 LGALS2 HSPA1A HMOX1 SCARB2 LBH NAMPT PLXND1 HSD17B4 LIFR LAMA5 HTRA1 KIF23 PLAU OSMR BMPR2 FCRL1 ODC1 CTSA GNLY PCSK1 ARHGAP18 NAV1 GZMH SLC40A1 FAT1 TNFRSF21 MARCHF1 ATP2A3 ANKRD18A CPVL FTH1 PLVAP ANKRD22 ADAMTS1 HSPG2 PPT1 IRAG1 LIMA1 CCN1 FILIP1L LGALS9 MAFB CXCL11 BTG1 S100A6 TFEC HERPUD1 PCSK5 CLDN5 ALPK2 CD24 SLC11A1 P2RY14 BANK1 MARCKS WARS1 ITM2C GPR132 BMP2K IL10RA MXRA8 LTBP2 IL1R2 FTL NOTCH3 MAL SERPINF1 LTB TOP2A ST6GAL1 FOSL2 SPP1 DCHS1 PLA2G2D MS4A1 CD8A PLXNA1 IFIH1 PAPLN SIT1 DEPP1 RHOF CDH5 FPR3 GBP4 SGPP2 CD38 HPSE TM4SF1 IDO1 SELL CTLA4 GJA1 PIM2 ELN LHFPL2 SIGLEC10 SFRP4 SLC39A8 EPHA2 PLA2G4C LAP3 ROBO1 EMILIN1 PDPN PDGFRA HK3 RBPMS MYL9 PROX1 SERPING1 PDGFB H1-0 MNDA CLEC10A TGFBR2 PKDCC CYP26A1 KIT MYL6B PIK3C2B H4C11 GLUL IL7R STOM CEMIP PHLDB2 TYMP C1orf21 SNTB1 NES KLF4 CYBA FOLR2 TAGAP MERTK DUSP6 BATF2 CLMP COL6A1 COL4A1 GADD45B NCF2 ITGA6 IL18 S100A4 PTPN12 ERC2 THBS1 CD163 PTPRG TNC TRPM4 INCENP TUBA4A ADA2 CCN2 STS MFAP5 FLT1 MMP19 NRN1 KPNA2 SOAT1 SCIMP APOL3 LILRB4 CD40 CLIC4 CBFA2T3 EFEMP1 CTSD ME1 AIF1 ATF5 RRBP1 MCTP1 DLGAP5 DSE TC2N CALHM6 LILRB5 ZBTB16 CHI3L1 PDGFRB FGF7 VIM SNX10 NHERF2 HS3ST3B1 PLD3 FRMD4A EPHX1 COL5A3 CDK1 MS4A4A MATK SNED1 AXL RHOB LRRC25 H4C3 NR2F2 FBN1 VEGFC HHEX ENPP2 ORAI2 GAS6 SDC3 HYAL2 KIAA0040 JCHAIN HIVEP3 SAMHD1 ADAM12 CD209 LAMB2 VWF CYP1B1 ZC3H12D GBP5 AIM2 TFPI NKD2 NBL1 IL3RA KLHL6 LHFPL6 NPC1 CD93 NELL2 NUPR1 LPAR6 CMKLR1 EPB41L3 IGFBP3 NMUR1 CD96 RUNX2 TSPAN4 JAG1 CNOT12 C2 SELENOM TROAP PAX5 CAV1 CKAP4 LST1 ACTA2 FLT4 SERPINA1 TTYH3 ADAM28 RBM47 COL18A1 CR1 ENO1 C1R SPRED1 AEBP1 SPARCL1 TSPAN3 PTP4A3 RAB20 CCL18 PLAUR SLC8A1 ISLR QKI NR4A2 CCSER1 SMARCD3 ADGRL4 DUSP4 RIPOR3 PLPP3 F13A1 JAML STAB1 CD34 SPI1 DMXL2 CCDC102B IRF7 TCF4 PLEKHG3 RGL1 PGD RNF144B ENG VAT1 LTA4H DCN ZNF385A ACP2 CIITA CTSC ARRB1 THBS4 MPEG1 UACA IFI30 ASPH NIBAN1 CYFIP1 MEGF6 MICALL2 CD274 CIMAP1B MGP CD300A ATP6V1B2 SPARC NPC2 ABCC3 CD33 KYNU TUBB6 ACTN1 PLXDC1 H1-3 AGAP1 GGT5 NID1 SCPEP1 S100A9 PSAP FBLN5 CD300E TLR4 EGLN3 MYO1G SLC15A3 S100A16 CCDC80 DAAM2 SIGLEC1 SCO2 FPR2 MFAP4 TNFSF10 CENPE CRTAC1 TNS1 SCARA3 ITM2B RENBP EPAS1 CD5 ANO9 C3AR1 CXCL9 SERPINE1 COL6A2 MMRN1 ADAMTS13 IFIT3 LRRK2 NEK6 RAMP3 GLIPR2 KMO SYNPO KANK3 CD300LF SIRPA CLU AHR S1PR3 RELL1 C1S IL13RA1 FZD1 NINJ1 RAP2B ADAM15 PTAFR ANXA1 CCR4 SLC15A2 LGMN MAP4K4 CD19 RAI14 CCL5 PHLDB1 DRAM1 ENC1 PALLD NFKBIA NAGK SETBP1 HMGB2 LAIR1 NID2 UCP2 P2RY6 ADAMTS2 PLOD3 CCDC50 ADAM33 COL3A1 DNASE2 SYK PLBD2 HAPLN3 NRP1 IRF4 NDRG2 CXCL13 SLC7A5 EMP3 IGFBP5 SIGLEC9 DOCK1 FCGR3A DAPK1 GRN CD248 TMEM204 CPM SERPINB9 CCR6 TNFAIP2 MKI67 TCN2 PGF P2RY10 CTSL ADTRP PLAC8 FCRL5 DOCK5 PEAR1 GAA LPAR1 HSP90AA1 DUSP2 HBA2 LAPTM5 HCK JUN MMP2 IL18BP SPHK1 NPTX1 CITED2 CSF3R SAMD4A CEACAM1 CCL4L2 GPR171 CEBPB ZFP36 RNF19B PLAAT4 SGK1 LIMS2 CDT1 SLC43A2 H2BC9 COL1A1 CD109 SCARF1 TNFSF9 PALM2AKAP2 MYADM C1QA NFATC4 LYN ZFP36L1 CTSH ATP6AP1 RAB13 NUF2 OTOG XBP1 PDE3B COL12A1 ABI3 CTNND1 TANC1 IGSF6 TRPM2 ITGA5 TIMP1 GAS1 TSHZ2 VAMP8 MGAT1 SLA2 TNXB MMP14 RASGRP2 CCL2 CD7 APP SLCO2B1 TUBB4B HIC1 ADAM8 DOK3 PARVA ELL2 DPYSL3 FXYD6 CD83 PMP22 DOCK4 PLA1A EBI3 CFD PIK3R3 PIM1 EAF2 TLR2 PILRA PLCB2 CD79A ZEB2 KLF2 GNG4 TXNDC5 SLAMF6 CSRP1 ADAP2 GZMK SLC22A3 NFKBIZ HVCN1 ZNF521 TINAGL1 ADAMTSL4 EGFL7 NPDC1 S100A13 ICAM1 FBLN2 CD3E SQSTM1 HTRA4 PLEKHG5 SELENOP ACE GNAQ PLXNB2 IL4I1 KLF6 DNM1 LAMA4 ITGA9 CSF1 PTPRB CTSK DKK3 LSP1 CSF2RB RASSF4 PREX2 PRKG1 TMEM63C LOXL2 SEL1L3 FSTL1 KCNJ2 TIMP2 HAS2 GZMA ST8SIA1 NDRG1 TAGLN C1orf162 MYLK SLC1A3 SYNGR2 C1QC FAM107B A2M PHACTR1 OLFML2B SOCS3 KCNE4 TNFRSF25 GBP2 BLK NRP2 TMEM176A MRC1 TMT1A LIPA SLC17A9 RNASE6 TLR10 C1QTNF1 ZBTB32 CDC20 MUC1 IL33 FBLN1 GIMAP8 CD79B ITGAM LAG3 TJP1 FUT7 GZMB IKZF3 GPNMB PFKFB3 COL16A1 COL1A2 C3 SERPINB6 LAMC1 ARHGEF10L EHD4 ATOX1 ABCG1 ACKR1 SHCBP1 SLC7A7 ARHGEF17 HOXD4 CLEC7A MDFIC GRINA APOD TMEM140 COCH SVIL NABP1 COL5A2 PLEK CD22 IFI44L BLVRB NR1H3 LAMB1 KCNJ10 MCOLN2 ATP6V1C2 ANXA6 RGS16 ABI3BP LMO2 NFAM1 TMEM100 GSN CD72 CREG1 BLNK IFI44 PLK1 SVEP1 TUBA1B NR2F1 PLA2G7 DLL1 FCMR FMNL2 NCF4 ARHGAP23 CD14 CDH1 DST ST3GAL5 TMEM37 MFGE8 EMP1 SFN TNFRSF4 CYTIP IRF8 PRRX1 SYNE1 IQGAP2 FNIP2 CYP27A1 RIN2 FCER2 PLPP1 RXRA ALOX15B GIMAP4 TLR6 SULF2 SCD ACVRL1 FAM20A LAT2 PTGDS RNASE1 CCL4 IGFBP7 MYC H1-5 PRF1 DAB2 PLXNC1 SNAI2 TAMALIN ITGA1 SLCO2A1 CSF2RA EBF1 MGLL FGD2 EGFR CD4 DENND2B POU2AF3 MMP13 KALRN SPOCK2 TNS2 CLEC12A AOAH H1-4 KLRK1 LILRB1 RBP5 IFI27 ADAMDEC1 GRB10 SHC1 GM2A FCER1G SOD3 RAPGEF3 CCL21 ANPEP PTPRS GIMAP6 CTSS SAMSN1 LPCAT2 LILRB2 OLFML3 CSF1R EGR1 RAC3 OAF POU2AF1 DHRS3 GSAP C11orf96 WNT10A SHANK3 BRI3 SHE ALDH2 CRISPLD2 NPL ADGRG1 TXNIP H2AC8 SIGLEC14 GNS FOSB TSC22D3 CRIP2 NR5A2 NNMT EMILIN2 MYO1B TCIRG1 COLEC12 DPYD TYROBP SELPLG IL1R1 BACE2 MFSD1 LYZ VSIG4 RCN3 CNN3 GBP1 MARCKSL1 CD68 FMN1 IFITM3 FLNB ALDH1A1 PPFIBP1 CST7 COL27A1 DOK2 FGR SLAMF8 MARCO AQP1 KCNMA1 MAF PRXL2A CFH NCEH1 APOE CYBB F3 DPT TUBA1C SORBS3 FNDC3B RIPOR1 TIMD4 RNF130 RBMS3 CXCL16 EHD2 GLI3 GPAT3 COL4A2 ABCA1 NIBAN3 PSTPIP2 CTSW CD55 SAMD3 ARHGAP9 MMP9 MS4A6A LITAF PRSS23 BCL3 TNFRSF9 RASSF2 SEC31B HEG1 NCKAP1L PARVG LOXL1 ACHE VCAM1 PIK3AP1 CXCL12 BGN PHLDA1 GASK1B IRX3 TMEM255B IL17REL LRP1 S100A8 TSPO SH3PXD2B DAPP1 BCL6 SRC FGL2 ACSL1 RAPGEF5 KCTD12 CXCL10 CCL8 IFIT2 SH3TC1 GCA IGFBP4 FGFR1 GPX3 TCF7 E2F1 RNF144A FPR1 HAVCR2 MX1 SMAD3 TIMP3 LMOD1 P2RX7 CALD1 ANXA2 TGM2 NFIB TNFAIP3 TGFBI CAPG LY75 WHRN P2RY13 NECTIN2 VEGFA THBD GLIS3 THEMIS2 CCR7 UBE2C

Column: 41467_2024_52826_MOESM4_ESM.xlsx-S3-Unnamed_7
Genes (1072): FAM107B CCR1 CLDN7 LIMS2 CENPE COL6A3 A4GALT STAB1 SOX18 CDC42EP2 BLNK LOX MFSD1 C1R TMEM37 ANXA2 MTSS1 BCL11A ALDH1A1 ADAMTS13 LAMA4 FSTL1 ANXA6 FBN1 LIMA1 LAIR1 HTRA1 ABCA6 SCARB2 THBS4 FCRL1 SPI1 KCNJ2 HMOX1 SPRED1 CYBRD1 TNFRSF13C CRISPLD2 FAM237B TSPO NAV1 PRRX1 CCDC102B MARCO COL18A1 PLXND1 ST6GAL1 CXCL9 SLC31A2 ST8SIA1 ITGAV LTA4H NCEH1 TSPAN13 SERPINE1 RGS1 CREG1 ACTN1 CDCA3 BTG1 PTP4A3 ANXA1 C11orf96 BLVRB PLCB2 CALCRL LGMN IER5L CCR5 ZNF80 SEL1L3 ZNF385A GAS1 HSD17B4 CYP27A1 LIPA IL21 KCTD12 CAVIN3 IBSP PLA2G2D RCN3 IL1RN LRRC25 DENND3 MARCHF1 LHFPL2 HCK CSF2RB SLC22A3 BGN SH3PXD2A IKZF3 PGD SVIL TFPI PTGIR PLPP3 SNTB1 KIT ANKRD22 CD7 FUT7 MFAP5 PTGDR PHLDB1 MMP2 ADAM15 IGFBP6 PALLD BMP2K CPM IL13RA1 VWF FILIP1L IRAG1 PLK1 EXT1 PDGFB TGM2 PDGFC LILRB4 RIN2 MRC2 RAI14 TMEM176B S100A8 SFN F5 TXNDC5 LRRC10B PRC1 CALHM6 POU2AF1 LTBR TPX2 CLU MGLL LGALS1 IRX3 TNFAIP3 ZNF521 PRCP RASD1 VCAN ANPEP HSP90AB1 MAL CD96 ITM2C ST3GAL5 TNFSF14 S100A16 IL7R AKAP12 MT2A PDK1 CEBPB SYT7 HPSE CD19 GPC1 ATF3 CCR2 NHERF2 TPM2 DAB2 PLXNA1 HYAL2 TFEC NUF2 SFRP2 SLC40A1 GIMAP4 NR2F1 CPE APOE HSPE1 PIM1 TSC22D3 TNFSF13 SPP1 TANC1 MRC1 ABCA1 NR4A1 TM4SF1 DDIT4 LYN COLEC12 DOK2 SCARA3 UBD CPNE5 CAPG DOK3 LOXL1 SHANK3 SIGLEC9 DAAM2 COL6A2 AEBP1 TNFRSF4 KLRD1 PDK4 COL15A1 IL1R2 RHOB SDC4 MGP GPR132 PEG10 SLC43A2 SYNE1 ATF5 LILRB2 ADA2 HSPA1A C2 RBP5 IRF8 PDPN SLAMF7 KIF14 INSIG1 S1PR3 NR5A2 CDKN1A NID1 NCF2 MYL6B IL2RB RNF130 COL4A2 METRNL TLR10 SELPLG LAMA5 PRF1 IL32 PLVAP BCAR1 UHRF1 NUPR1 CCR7 FPR2 ICOS STING1 IFI30 NFAM1 FCER1G A2M ATOX1 HMGB2 FAT1 PIK3R3 HAVCR2 NLGN2 GGT5 HJURP EMILIN2 TJP1 LRRK2 NOTCH3 H2AC8 CST7 C1QTNF1 SERPINH1 PLA1A CTSZ AOAH LAMB1 IL17REL OAF ACE CFD HSPA1B SPOCK2 ADAMTS9 TMEM140 IL12RB2 CD276 TNS3 CYP26A1 TIMD4 FLNB VWA1 SLC7A7 LPCAT2 PKIG GZMA CEMIP CILP DPT SLAMF6 HK3 PLXDC1 GCA DST SCO2 PLAU ADGRL2 PDE3B PARVA KALRN IGSF6 LY75 VAT1 LUM TK1 RASGRP2 ASF1B SEMA3F AIF1 AFDN EGR3 PGAM1 LGALS3BP S100A4 H1-0 CD3E CIMAP1B NPM3 NEK6 CDC20 FBLN1 CD274 KIF23 OSMR RIPOR1 CD93 E2F1 CD79B GZMK CDH5 SECTM1 SEC31B CFB SPRY1 POU2AF3 CD300A RAMP3 EAF2 NIBAN2 KPNA2 NFATC4 ITGB5 PCDH7 ALDH2 FZD1 CD72 IL4I1 FZD4 SHTN1 NINJ1 CORO1C AIM2 RNASE1 NDRG1 EMP3 LYZ STS H1-4 MS4A1 CDCA8 NRP1 CSF1R ACVRL1 FRMD4A CD300LF HMMR EHD2 DEPP1 MYLK PECAM1 RASSF4 LTBP1 CTSL OBSCN FAM20C IL10RA SMARCD3 DRAM1 SCPEP1 CHI3L1 MYC PLXDC2 PPT1 GRN CSF1 IFI44L CCN1 CNOT12 LMO2 CSRP1 NID2 CD24 PTPRF ELN KIF2C HOXB8 GPNMB EXOC3L4 IGFBP5 CCND1 TTYH3 SMAD3 ANKRD18A FCRL5 JCHAIN NBL1 EFEMP1 KCNJ10 NELL2 FBLN2 DPYSL3 COL16A1 GSTP1 LPAR6 LITAF H2BC9 TUBA1B VSIG4 TROAP CD8A LTBP2 FARP1 FRMD6 GJA1 ZNF503 GRAMD1B CCL21 CLMP PRDX2 UNC93B1 H1-2 TC2N GTSE1 TMEM100 TNFSF9 SLCO2A1 S100A10 MFGE8 IRF4 MPEG1 GBP1 SCD SELL LAG3 NRP2 THBS2 CLDN5 SLC7A5 ENG INCENP CITED2 CD84 CDH11 DENND2B CRIP2 SPRY4 DMXL2 PEAR1 RAB20 CST3 NNMT C7 PLOD2 CKB IFITM3 SOD2 PLBD2 CCDC80 SORBS3 RALGPS2 PODN UCP2 ACSL6 COL1A2 CD22 CCL5 NPC2 ELL2 P2RY13 P2RY10 BRI3 CXCL12 SETBP1 ADGRL4 MAP4K4 SHC1 FAAH2 FBLN5 ADAMTS2 NUAK1 DSE GZMH HOXD4 EGLN3 CCL18 TPM1 APOD FNDC3B TUBA1C ENAH AURKB TSPAN4 BASP1 GLI3 GNLY EPHX1 MCOLN2 PTAFR ENC1 COXFA4L3 HSP90AA1 HBA2 PTPRB ENPP2 NES GPAT3 WNT10A EGFL7 FXYD2 EPHA2 S100A9 SPHK1 TAGAP LHX2 C1S LILRB5 LMOD1 CDT1 IGFBP3 RAB13 GBP2 SLC15A2 C1QB COL27A1 DOCK6 BARX1 RAPGEF5 CRTAM CYTIP ADTRP C5AR1 IER3 PMP22 C3 ARHGDIB MKI67 LPAR1 CD63 CCND2 CCSER1 GSN SIGLEC1 CPVL SLC1A3 SLC46A1 TDRP GM2A NPL ITGA9 MMP19 FUCA1 CD14 FPR1 KMO FCGR2A PLAAT4 RNF144B IFI44 SHE IFNG COL14A1 PRSS23 SCARF1 SFRP4 HIC1 ID1 GIMAP5 ECSCR PHACTR1 DOCK5 RAC3 CDK1 ASAH1 NCOA7 SEMA7A EPB41L2 COL5A2 PACSIN1 MYL9 MYO1B H1-3 DOCK9 CPXM2 TNFSF10 KIF11 CTSK SYNPO CD9 TNFRSF21 SLC8A1 IRF7 NOP16 MS4A6A PTGDS PAPLN SELENOP CXCL11 COL12A1 CLEC12A CCNA2 ID3 THBS1 PLA2G7 EMP1 BACE2 CTSD WARS1 CYBA MUC1 TCIM GNS ADGRG1 LAT2 POSTN PIM2 RIPOR3 CCN2 CTSB F3 ZBTB16 ENTPD1 RRM2 MXRA8 RXRA APP QKI TSPAN3 CD5 CYP1B1 SH3PXD2B DYSF HSPG2 MMP9 MS4A7 CCR4 SULF2 TMEM204 BLK GRINA CD44 DLC1 CXCL2 MCAM G0S2 ACTA2 COL6A1 CAV1 CLEC14A MMP11 PRKG1 DUSP2 TCF4 SCIMP NIBAN1 CXCL13 SLAMF8 CFH HS3ST3B1 ABCC3 EPB41L3 DAPK1 PTPRG CLNK TNFRSF25 NDC80 CALD1 PAX5 CIITA ALOX5 PLTP CD79A TMEM176A ISLR TINAGL1 EFNB2 COL5A1 COCH PDLIM7 PKDCC CCL8 NRN1 MMP14 TNS1 NEK2 C1QC ALOX15B SPARC WDFY4 TLR2 C1QA RGL1 COL3A1 PALM2AKAP2 IL3RA PREX2 SNX10 PLAUR TNFSF4 NECTIN2 GNG2 SGK1 CRTAC1 FMNL2 ZFP36 SLC11A1 EIF4E3 WHRN HSPA2 GNG4 LAMP3 PLD3 LGALS3 RBMS3 BCL3 TRPM2 TUBA4A DLL1 EGFR ADAP2 HTRA4 VAMP5 PSTPIP2 AQP1 PDGFA RILPL2 GIMAP7 ATP2A3 MARCKS PGF HSPA6 TUBB BMP1 GIMAP6 CD163 CDKN2C SIGLEC14 TUSC3 SPON2 HIVEP3 SLA2 TNFAIP2 SAMD4A IL10 SPAG5 CD34 ENO1 SLC39A8 CRIM1 LAMC1 MCTP1 C3AR1 TCN2 S100A6 SYK PHLDA1 RBPMS CTSW FOLR2 VCAM1 PARVG MAST4 KLRK1 H4C3 TMEM255B EGR1 VEGFA ISG15 NR2F2 TRPM4 IL18BP SLCO2B1 CERCAM TMEM63C RNASE6 MARCKSL1 ADAM33 MERTK AMOTL2 FAM20A IGFBP7 TNFRSF6B TMT1A ABI3 SAMD3 KYNU CYFIP1 GIMAP1 ITGB2 FLRT2 KCNMA1 CXCL10 FCRL6 MYBL2 LGALS9 SERPINF1 CDH1 TNFRSF9 SIGLEC10 IGFL2 CLIC4 SERPINA1 ATP6V1B2 ADAM8 PXDN IFIT3 TNXB MATK FCRL2 TGFBI LAMB2 RNF144A EMILIN1 INHBA VEGFC CLEC4M BMPR2 GSAP SYNGR2 FSCN1 MEIS1 KIAA1217 THBD DUSP6 IFIT2 LMNA GPX3 CD209 CXCL16 JAML BANK1 GASK1B CCNB1 MS4A4A TIMP3 CDO1 IGFBP4 ERC2 XCL2 ITGA6 COL4A1 SLC37A2 LSP1 SERPING1 NEURL2 DLGAP5 EPAS1 MICALL2 ARHGEF17 FAM43A SIT1 CSF3R FKBP10 GNAQ ARHGAP9 CCNB2 DOCK1 ACSL1 CADM1 APOL1 COL7A1 SLC15A3 NPDC1 JUN FPR3 APOBEC3A LRP1 JAG1 CCL19 CCL4L2 LRRC32 MMRN1 ACKR1 CTNND1 IDO1 SAT1 CEP55 PLEKHG1 FOSL2 TNC LAP3 NR1H3 PHLDB2 ADM GAS6 FTL CKAP4 ADAMTSL4 CP ZBED2 GPR171 JDP2 HHEX NME1 FOS FGD2 CMKLR1 DOCK4 OLFML3 SHCBP1 CD68 ATP6V1C2 ADAM28 CNN3 F13A1 PSAP ZEB2 KIAA1755 ATP6AP1 ARHGAP23 COL1A1 GLUL SDC3 AGAP1 HSPH1 ADCY4 DDX21 ASPH TIMP2 VIM ITGA5 FNIP2 PIK3AP1 PCOLCE SCARB1 GPR68 ZBTB32 CLEC7A NMUR1 HAS2 CXCR6 PLPP1 BCL2A1 KCNN3 RHOF CENPF NUSAP1 TYMP TIE1 IL18 NIBAN3 ABI3BP GZMB MAFB CTSS TNFRSF12A NFIB ESAM GOLM1 PTPRS HCLS1 TLR4 ADAMTS1 SVEP1 FGF7 CHST15 RBM47 MNDA ACHE FCGRT IQGAP2 CSF2RA TCL1A NKD2 MYO1G DUSP1 CLEC10A IL33 FCMR SPARCL1 TNFRSF18 ACP2 CR1 VCL LTB UBE2C SRC GEM SGPP2 TUBB6 FGL2 TIMP1 EBF1 DNM1 SOD3 NCKAP1L FCGR3A DNASE2 ZC3H12D H4C11 CD40 COXFA4L2 PDGFRA OLFML2B LBH BUB1 P2RY6 ANO9 KCNE4 FMN1 TOP2A HAPLN3 GAA FCGBP TPST1 CYBB CCNF FAP AXL LIFR MYBL1 TUBB4B FASN ARHGEF10L BATF2 KLF4 LILRB1 H1-5 PDGFRB PPFIBP1 DHCR24 ADAMDEC1 FGR MEOX1 CAVIN1 TYROBP TCF7 FOSB FOXP3 DCN CCL4 FN1 SNED1 CRIP1 ZFP36L1 CTSH FBXO32 PLXNB2 TAGLN PLXNA2 UACA HVCN1 TNS2 SNAI2 CCL2 TGFBR2 CEBPD SIRPA FTH1 FXYD6 NCF4 ITGB3 MMP13 NAGK VASH1 NDRG2 IFI27 SNX22

Column: 41467_2024_52826_MOESM4_ESM.xlsx-S3-Unnamed_14
Genes (1062): PLOD3 CD24 PDLIM7 CYBB COL5A3 TYROBP PHLDB1 FTH1 GBP1 TUBB FOSB XBP1 MCTP1 CLEC12A TLR6 SPARCL1 CFH CSF1 C1orf21 CAPG CSF2RA PDE3B ELL2 GRAMD1B SULF2 C11orf96 COL6A3 MYO1B DSE ADTRP CTLA4 FMNL2 PRSS23 H2BC9 MMP9 GPAT3 LTBP2 TNXB NUSAP1 MYO1G LRRK2 FPR3 CYP26A1 SERPINF1 CPNE7 CAV1 PECAM1 NIBAN3 MPEG1 ATP6V1C2 CDH1 KIT VEGFA ANKRD22 CEBPB APOL3 GNLY NDC80 GBP4 C3AR1 WARS1 SLAMF7 CD14 NPL TNFAIP3 CENPE PILRA TNFRSF13C TPM1 NRP1 RAC3 CCL4 SPAG5 SNED1 TSC22D3 TMEM176A ERC2 NBL1 GZMB F3 DLGAP5 RASSF4 PLA2G7 PDCD1LG2 PKIG WDFY4 GZMH S100A8 CPM TNC CYFIP1 LILRB5 MYL6B RALGPS2 RIPOR1 CTSA GPX3 HHEX ADAMTS2 DMXL2 RCN3 S1PR1 PIK3AP1 ARHGAP23 PRF1 RIPOR3 PLAAT4 THEMIS2 FMN1 GSN ZNF521 PTPRS AIM2 CD19 KLRK1 SLC31A2 EAF2 C1S LRP1 COL5A1 FBN1 BUB1 TSPAN3 ABCA1 CTSK ST6GAL1 SLC12A7 CCL21 SOD3 CTSL CDCA8 SCD CCN2 RASD1 TFPI EBF1 LTBP1 ASPH CDH5 ST3GAL5 TNFSF9 IBSP SPHK1 GIMAP6 LHX2 RAMP3 TPM2 JUP CCL19 SLC22A3 SLA2 AQP1 BRI3 MGP ITGAM LSP1 APOD LYZ GM2A TMEM140 DRAM1 LGALS3 GAS1 NUPR1 JUN MDFIC CYTIP FAT1 EFEMP1 GOLM1 HK3 MMP19 RELL1 FCGRT PDGFRA ENO1 CBFA2T3 HCK PLSCR4 PMAIP1 MFSD1 SVIL NUF2 AGAP1 SERPINB9 GRN PLTP SCO2 WHRN FGR A4GALT DYSF CYP1B1 GLRX ARHGEF10L CCNB2 BANK1 GPNMB HAPLN3 SECTM1 H1-4 ACTN1 SHCBP1 FNIP2 CHI3L1 ANPEP BTG2 UACA CRIP2 DHCR24 CDCA3 SPOCK2 CTSH NFATC4 RIN2 NHERF2 RXRA MAP1LC3A CD5 NEK6 NELL2 SPRED1 FLT4 MMP13 THBD ADGRE2 PLD3 ITGB2 VEGFC SLC43A2 CHST15 RAB20 ATP2A3 NID1 C1QC IRF7 GIMAP8 H1-0 ABI3BP PKDCC COLEC12 DOK3 ITGB3 PTP4A3 ASF1B BIRC3 DLL1 CTSZ ANXA6 TNFAIP2 MAFB CTSC AIF1 ANKRD18A LGMN HOXB8 SMARCD3 MARCO LIFR IRF8 MCAM HMOX1 NRP2 PALLD NINJ1 IL7R DPYSL3 LGALS9 DOCK1 LGALS3BP EXT1 CLU PLEK LILRB2 ICAM1 DKK3 NFKBIZ PPFIBP1 C1orf162 ATP6V1B2 TMEM100 KIF2C STAP1 THBS4 SOAT1 SNAI2 CXCR6 ADAM33 C7 PTGDS TLR2 IL1R1 KPNA2 MRC1 GIMAP4 ITGAX CD34 TM4SF1 IQGAP2 GPR171 FCRL2 IL13RA1 GADD45B KMO EPB41L3 TAGAP RAI14 HEG1 ACVRL1 AHR VWF LAG3 CENPF HS3ST3B1 NIBAN2 CD72 CDH11 CD163 COL12A1 CSF2RB TXNIP MAF TCIRG1 EPHX1 POU2AF3 APP CPVL FAM107B CD79A CYBA PRC1 LTBR MCOLN2 AXL SQSTM1 FBLN2 ITGA5 PLA2G4C EOMES MERTK BLK PLXND1 CLMP TLR10 MS4A4A FCRL5 EGR3 JAG1 CIMAP1B MEGF6 RNF144A ABI3 NR4A1 ATP6AP1 CRISPLD2 CYP7B1 TIMP2 IL10 LHFPL6 NPTX1 KLHDC7B MEOX1 IKZF3 COL16A1 ALPK2 SPARC PDGFB RBMS3 TSHZ2 CD300LF MNDA PTPRB ARRB1 TNFRSF21 C5AR1 ABCC3 NOTCH3 DEPP1 BCL3 ALOX5AP NMUR1 PHLDA1 PDGFRB SH3TC1 COL4A1 CD55 EHD2 SELPLG KIF11 CD40 GNG2 VCAM1 LITAF TMT1A S100A9 MARCKS CXCL16 CALD1 CXCL10 CD93 CTSW PLEKHG5 RBP5 TUBA4A BATF2 FERMT2 ICAM2 LTA4H LMOD1 LAMB1 HSPE1 QKI FUCA1 KIAA0040 TINAGL1 ORAI2 MARCHF1 VCAN MFAP5 PIM1 BLVRB NLGN2 LY75 P2RY6 SAMD4A LXN THBS1 SCARA3 NR1H3 LAPTM5 CTSB ITGAV CCL18 NECTIN2 ATF3 CD68 SAMD3 SERPINB6 PARVG MYLK FGL2 GJA1 KIF23 CITED2 ZFP36 FGFR1 LPAR6 CD8A GIMAP7 SGPP2 FPR2 TMEM176B PRKG1 FXYD6 OLFML3 DAAM2 HSD17B4 MICALL2 ZBTB32 TMEM204 EHD4 ADGRB1 ACP2 SLC15A2 LAIR1 NCEH1 SLAMF6 SIGLEC1 JDP2 GAS6 TENT5C EIF4E3 TOP2A STOM PRCP EGLN3 CCR6 RHOB CLEC14A S100A6 HSP90AA1 MATK SYK GSAP TNS1 AURKB CLEC7A SCARB2 MXD3 LOXL2 PLAUR SPI1 TBC1D8 EPHB4 PLPP1 RGL1 CLEC10A FOS MZB1 PLXNB2 GZMK RGS16 LIMS2 PLEKHG3 ADAMTSL4 EMILIN1 DOCK4 C3 EXOC3L4 S100A13 CX3CL1 ACHE MKI67 STS SIT1 ZBTB16 IFITM3 PFKFB3 NR2F1 DUSP6 CD274 CD83 CREG1 DAPP1 MGLL S100A16 CXCL11 LYN GNS ZNF385A TGFBI SCPEP1 COL18A1 KCNN3 CCNF POU2AF1 ZEB2 LOXL1 RGS1 KALRN C1QA TGM2 TROAP ALDH2 STING1 LIMA1 DUSP1 TNFSF10 SERPINH1 SAMSN1 COL3A1 H1-3 SNX10 NRN1 DCHS1 NR5A2 RNASE1 TLR4 PTPN12 CDK1 CCNB1 GBP2 CISH ST8SIA1 UBE2C ME1 FTL CD276 TSPAN13 MMRN1 EPB41L2 SYT7 NR2F2 CALHM6 C1QB CD84 ISLR LPCAT2 CSF1R IL1R2 KIF14 SORBS3 FGD2 TNFRSF25 CCR2 COL4A2 SYNGR2 EMP1 CST3 TK1 FOSL2 IGSF6 HOXD4 SERPINE1 SIGLEC9 JAML H1-5 SYNPO NPDC1 ALDH1A1 LAMC1 CD96 GNAQ TSPAN4 STAB1 TIMP3 LIPA ADA2 CDC42EP1 DHCR7 PLA1A TPX2 ZFP36L1 GSTP1 CKB ARHGAP9 TCIM PRRX1 NFIB HMGB2 ANO9 CFB TYMP GNG4 SLC8A1 AOAH TRPM4 CYP27A1 KLF6 GAA EGFL7 SLC11A1 TAMALIN CRTAC1 NEK2 ADAMTS1 NFIX ENTPD1 LRRC10B ADAMTS9 ADAM28 SELL FUT7 BMP2K ID3 COL6A1 CCDC80 IL33 NABP1 PLBD2 NID2 GTSE1 TJP1 NCF4 LMO2 SLAMF8 SPIB BCL6 RRBP1 ANXA1 SEL1L3 GRINA TSPO RENBP H1-2 CNOT12 RAPGEF5 ADAMDEC1 FCER1G ACTA2 CD209 GIMAP1 PRDX2 PLXDC2 ACSL1 TANC1 SYNE1 SDC3 NKD2 CD63 LAMA5 HAVCR2 LTB SMAD3 NME1 AFDN TMEM37 BARX1 TAGLN DDIT4 BGN FOLR2 PLK1 EGR1 TCF4 CCDC50 LHFPL2 VCL ADAP2 PLAU PIM2 TNFRSF9 DNASE2 CRIP1 IRF4 PEAR1 JCHAIN EMILIN2 CLDN7 EGFR CEBPD FCMR POSTN TCN2 NPC1 PRXL2A DAB2 LILRB1 CD79B LPAR1 GCA NPC2 BCAR1 TPST1 SEC31B MFGE8 PHACTR1 SAMHD1 NFAM1 RASGRP2 CCN1 TTYH3 MMP2 SGK1 VIM CFD KLRD1 EFNB2 TMEM63C HYAL2 TC2N RNF130 SLC7A5 FKBP10 RAB13 F13A1 TRPM2 ENC1 RRM2 GZMA SLCO2B1 WNT10A FILIP1L CTSD FZD1 DAPK1 NEURL2 FBXO32 SIRPA SLC38A6 IER5L P2RY14 RSAD2 CXCL12 EMP3 CD80 DOCK9 ADM TCL1A PHLDB2 COL6A2 FBLN1 RILPL2 MYBL2 FN1 CXCL2 ENG LST1 FSTL1 CD3E BMPR2 CCSER1 PLA2G2D CERCAM ADAMTS13 PTPRG GPR132 IL2RB LAP3 THY1 CR1 IGFL2 BASP1 FARP1 NCKAP1L IRX3 ADGRL4 PPT1 SIGLEC14 RBPMS KYNU IL32 OAF TNS2 UCP2 IL18 RNASE6 SERPINA1 RAPGEF3 RASSF2 IGFBP3 IFNG VASH1 TUBA1B HAS2 IFI44L CDC20 MARCKSL1 LUM MAP4K4 G0S2 LRRC25 BACE2 TIMD4 FAM20A SELENOP ENAH PLPP3 KLF2 MYL9 EPAS1 DPYD H4C3 PLVAP ITGA6 SDC4 KCTD12 MGAT1 KCNJ2 ENPP2 UPP1 ITM2B LAT2 GLI3 HSPH1 OLFML2B PLXNA2 CXCL9 MMP17 PSAP CIITA GIMAP5 IL4I1 H4C11 CHI3L2 IL10RA MS4A1 GGT5 SLC7A7 SEMA7A RNF19B FZD4 DST NAGK NAV1 CCDC102B COL14A1 KLHL6 IL1RN HCLS1 BMP1 IFI27 HPSE SIGLEC10 NAMPT MMP14 SAT1 EPHA2 H2AC8 CYB5A DHRS3 SPP1 S100A10 SFRP4 IDO1 IL18BP CKAP4 UHRF1 PAX5 IDH1 CCL8 IL17REL IL3RA P2RY10 PEG10 SETBP1 DPT IFI44 VSIG4 FBLN5 NFATC1 PLOD2 LAMA4 BTG1 ESAM IGFBP5 VAMP5 PAPLN CXCL13 CCR4 IL23A HSPA2 ITGA1 PALM2AKAP2 FCRL1 ARHGEF17 ARHGDIB PIK3C2B HTRA1 DOK2 ADAM8 FCGR3A SLC15A3 MXRA8 IGFBP7 CEP55 PSTPIP2 VAMP8 PLXNC1 CCL4L2 C1R CORO1C SLC17A9 ROBO1 PTAFR MFAP4 TMEM255B GPR183 P2RX7 SLC26A11 ADAM15 KLF4 TIMP1 SRC IRAG1 HTRA4 GLIPR2 LBH CCL5 ELN HMMR PLXDC1 SOCS3 CMKLR1 APOL1 CD38 UBD SLC1A3 LAMB2 HIVEP3 EBI3 RAP2B ASAH1 NIBAN1 TUBB4B DCN SNTB1 CST7 SCIMP MS4A6A TNFSF13 SERPING1 SOD2 FNDC3B C1QTNF1 COL1A2 APOE ACKR1 CADM1 HVCN1 INCENP ITGA9 LDLR HSPG2 DNM1 UGCG ARHGAP18 HSP90AB1 CDKN2C CNN3 NDRG2 SHE IFIH1 CTSS CD44 SH3PXD2B COL1A1 NPM3 FPR1 SLC40A1 MSR1 GASK1B IFIT2 SVEP1 PMP22 CCNA2 ACE NCF2 FAM237B TGFBR2 BLNK PLCB2 GLUL MS4A7 CSF3R FXYD2 GBP5 COL5A2 CD300A MRC2 MT2A KCNE4 FRMD4A BCL11A OSMR HJURP CCL2 CTNND1 MAL KCNJ10 DUSP2 SLCO2A1 TUBA1C CD248 PDK4 P2RY13 KIAA1755 TUBB6 S100A4 ALOX5 PDPN C2 SELENOM UNC93B1 IFI30 NDRG1 COL27A1 ALOX15B ZC3H12D SCARF1 SPRY1 KCNMA1 DENND2B A2M TCF7 MYADM CEMIP LILRB4 RNF144B TFEC CD22 NNMT
